Paper: PMC12322288
Gene lists read by software from the paper's tables and supplementary files (Rummagene). Names were converted to human gene symbols, whatever the organism studied; row order is not kept.

Column: 42003_2025_Article_8615.nxml-Table_1-Gene
Genes (15): BRIX1 CLEC4E EFNA1 ERP27 GPR20 IL7R MANSC1 MAPK15 MGST1 MRPS30 PABPC1 PRKAA1 SKP2 UGT3A2 ZFTRAF1

Column: 42003_2025_8615_MOESM1_ESM.pdf-5-Unnamed_0
Genes (35): ADH6 APOLD1 ATP6V0D2 BMP4 DEPTOR DNMT3B DUSP16 EFNA1 EPPK1 ERBB3 FBXL6 FOSL2 GPRC5A HBP1 HNF4A HNF4G MAP3K13 MAP3K8 MAP4K3 NRG2 OCLN ONECUT2 PDK4 PHYHIPL PPP1R3B PPP1R3C PROX1 SLC2A10 SLC38A3 SLC50A1 SLC5A9 SLC7A5 SPP1 TMEM120B TRIM46

Column: 42003_2025_8615_MOESM1_ESM.pdf-6-SYMBOL
Genes (27): ACACA ACSL1 ACSS2 AGPAT1 BTN1A1 CD36 CSN1S1 CSN2 CSN3 DGAT1 FABP3 FABP5 FADS1 FASN GPAM LALBA LPIN1 LPL LTF PAEP PLIN2 SCD SLC1A5 SLC27A6 SLC38A2 SLC7A5 VLDLR
